Gene lists read by software from the paper's tables and supplementary files (Rummagene). Names were converted to human gene symbols, whatever the organism studied; row order is not kept.

Genes (35): SOX4, CD7, HDC, ODF2, MRC1, SLC18A2, ADGRG5, ZP1, ATP8B2, GFI1B, PLCG2, ZNF100, LYLDT1, MNMIP1, FOXM1, FAM20C, RHEX, CDK15, HAPLN4, CPA3, ZNF177, ARHGAP4, MS4A2, C1QTNF4, PTGS1, ZKSCAN4, XG, TTLL13, SLC9D1, RASSF9, RASSF6, HPGDS, CCR5, DAB1, GATA2
Column: 41392_2023_1511_MOESM2_ESM.xlsx-E6b_Regulatory_unit_top_genes-Unnamed_2101
Caption: to various clusters using well-established sets of marker genes (Fig. 3c and Supplementary Data **1**)  Supplementary Data 1

Genes (45): MCOLN1, FKBP14, CD72, ATM, CACNA2D1, TTC38, FAM228B, BEX1, CUTC, IFI30, TXNRD3, ADCYAP1, SHISAL1, PLEKHB1, CADM2, IYD, RPAP3, NEO1, TNIK, HOXB8, SCG2, PRPF39, HOXB5, MYO7B, MOB1B, METTL16, TFAP4, DNER, HOXB4, ACLY, DUSP26, CPM, MMAB, PKD2L2, APOBEC3F, THBD, ESPN, NOD2, ZNF280B, CRMP1, MOB3C, GADD45B, HSPB7, SUSD4, AP5B1
Column: 41392_2023_1511_MOESM2_ESM.xlsx-E6b_Regulatory_unit_top_genes-Unnamed_2102
Caption: to various clusters using well-established sets of marker genes (Fig. 3c and Supplementary Data **1**)  Supplementary Data 1

Genes (36): MYCT1, CACHD1, OSR2, ANKEF1, RAPGEF4, CDA, MIA2, S100A12, DEPDC5, ZNF367, ABCG2, ZFP30, COL7A1, PRRC2B, KRABD5, STAP1, TMEM18, PBK, TNC, LGSN, GSTM4, FEZ1, RIIAD1, SMPDL3A, MMP3, PKDCC, ANGPT1, STRIP1, MMP1, IER3, ABL1, TRIM63, SERF1A, KHDC1L, ZNF707, ROR2
Column: 41392_2023_1511_MOESM2_ESM.xlsx-E6b_Regulatory_unit_top_genes-Unnamed_2103
Caption: to various clusters using well-established sets of marker genes (Fig. 3c and Supplementary Data **1**)  Supplementary Data 1

Genes (41): PFDN4, DPH5, MMAA, TFF1, MISO1, HFE, B3GALNT1, RMC1, PAQR6, SLC2A8, TBP, YY1AP1, TGM1, ZNF17, XXYLT1, IL1A, EFHD1, CACNA1D, CMTR1, INPP5B, TADA2B, SLC36A1, ZNF823, VCAM1, CCDC18, KISS1, LIMS1, NAP1L2, ZNF467, EVPL, CHN1, MRGBP, MON2, DTWD2, ZNF496, ABCC5, RIMKLB, COMMD9, EIF2B5, CDK5RAP1, VRK2
Column: 41392_2023_1511_MOESM2_ESM.xlsx-E6b_Regulatory_unit_top_genes-Unnamed_2104
Caption: to various clusters using well-established sets of marker genes (Fig. 3c and Supplementary Data **1**)  Supplementary Data 1

Genes (40): TCEAL2, ZGRF1, PEX19, CSKMT, CAD, IYD, DPH2, CHI3L1, PDE6D, NBPF3, RAMP3, FCER1A, MYO1E, FOXA2, ASMTL, PLIN4, ZNF439, LDHD, CASTOR1, NR4A3, RERGL, TNFRSF13B, C19orf67, MMP13, ZAR1L, ESPL1, USP36, POLRMT, STIMATE, TADA1, SHH, LRRC20, ARMC9, ESPN, ZNF814, CADM2, SNX30, ZNF786, CAPN9, PDYN
Column: 41392_2023_1511_MOESM2_ESM.xlsx-E6b_Regulatory_unit_top_genes-Unnamed_2105
Caption: to various clusters using well-established sets of marker genes (Fig. 3c and Supplementary Data **1**)  Supplementary Data 1

Genes (40): GPBAR1, TOR1AIP1, ATP6V0D1, ELMO1, ACTB, PCID2, SKIL, ZBTB34, GEMIN2, TIMD4, ARHGEF18, NTAQ1, S100Z, EOLA1, PPP2R3C, ABI3, PYGL, RAB43, S1PR4, C1QC, AXL, EDEM2, ICAM4, TAF1B, IQSEC3, BRSK1, MARCO, ENTPD2, ZIC1, CEACAM4, MCEMP1, LDHA, TMEM86A, ZNF765, PEX7, HCLS1, TARS1, IL3RA, PDZD7, SIGLEC9
Column: 41392_2023_1511_MOESM2_ESM.xlsx-E6b_Regulatory_unit_top_genes-Unnamed_2106
Caption: to various clusters using well-established sets of marker genes (Fig. 3c and Supplementary Data **1**)  Supplementary Data 1

Genes (37): CINP, NRBP1, FANCM, CPXM2, RHOJ, SDR42E1, ERAL1, SLBP, EXOSC9, HES7, MRC2, GPIHBP1, TECPR1, GTF2E1, DHRS7, NRL, MCC, PDGFRL, BLM, ADAM12, ANXA2R, COX7A1, PLCB1, PIGU, CDK2, SOX9, PDK1, RNF224, SPIRE1, N4BP2L1, SLC38A9, FZD8, H2BC26, HTRA1, SFRP2, GALNT16, PRB3
Column: 41392_2023_1511_MOESM2_ESM.xlsx-E6b_Regulatory_unit_top_genes-Unnamed_2107
Caption: to various clusters using well-established sets of marker genes (Fig. 3c and Supplementary Data **1**)  Supplementary Data 1

Genes (42): SOWAHD, TMEM87A, PBX3, PIGA, PLEKHA8, PYCR3, PTER, ELMO3, CA5B, FOXD4L1, IGHMBP2, CKAP4, PEX14, DNAJC5B, TMC8, LRRK1, UBQLN2, RAB33B, CPNE7, CSTF2T, MTMR9, THUMPD2, WARS1, CAD, GHDC, RYR1, GPR65, ACBD6, ARHGAP4, MAP4K4, MCM9, SLC9A6, COL8A2, RAC3, PRSS21, PPM1M, LGALS9B, ARHGAP9, ASXL3, PTPN1, KLK13, CEACAM21
Column: 41392_2023_1511_MOESM2_ESM.xlsx-E6b_Regulatory_unit_top_genes-Unnamed_2108
Caption: to various clusters using well-established sets of marker genes (Fig. 3c and Supplementary Data **1**)  Supplementary Data 1

Genes (35): MAN1B1, DNAJC30, DOCK6, S1PR5, DEPDC1B, KLK10, AP1M1, NIPBL, FEM1A, HYKK, UBE2O, PPP1R1A, YJU2, MEIS1, MTSS1, SPOCD1, RPUSD1, IGLL1, SRSF10, TNNT3, TMEM213, SULT1E1, LRCH1, NAV1, MTO1, TBX6, KEL, FCHO1, SUGP1, LHFPL6, MMAA, SOX17, SLC34A2, FAM25A, MMAB
Column: 41392_2023_1511_MOESM2_ESM.xlsx-E6b_Regulatory_unit_top_genes-Unnamed_2109
Caption: to various clusters using well-established sets of marker genes (Fig. 3c and Supplementary Data **1**)  Supplementary Data 1

Genes (36): TOX, AMMECR1L, NLRP3, COLEC12, KHDC1, WDFY2, ALDH1L1, RAB12, RTL10, DROSHA, ZNF557, ZNF197, LUM, ARNT, ZNF805, CLCNKB, CCDC93, PARP4, KNL1, GOSR2, USP37, SLC6A6, ADH7, MPPED2, ZBTB3, NSG2, ZNF566, B3GNT6, MLLT3, KLC1, GLCE, SMG6, H2AX, PRKAA2, ZNF484, TDRD7
Column: 41392_2023_1511_MOESM2_ESM.xlsx-E6b_Regulatory_unit_top_genes-Unnamed_2110
Caption: to various clusters using well-established sets of marker genes (Fig. 3c and Supplementary Data **1**)  Supplementary Data 1

Genes (41): TRAPPC8, NUP62, KIF18A, ZBTB14, COPS7B, SLC35D4, EPS15, ZC3H12C, RRM2B, SHLD2, PPP1R26, CPTP, MED18, NKX2-1, RBM33, CDCA8, HERC3, KIF13A, URI1, ZNF721, DUSP19, TTC3, CRTAM, POGZ, SFTPA1, RAB2B, FBLN1, LMO3, CHFR, WDR86, BCS1L, SLC39A6, SLC7A5, DNAJB14, EGF, KIF15, CBR1, IGFBP6, SUPT7L, HYCC2, LRRK2
Column: 41392_2023_1511_MOESM2_ESM.xlsx-E6b_Regulatory_unit_top_genes-Unnamed_2111
Caption: to various clusters using well-established sets of marker genes (Fig. 3c and Supplementary Data **1**)  Supplementary Data 1

Genes (38): VSIR, VPS18, IYD, NBPF9, PALD1, BBS7, LSMEM2, PARP11, VAC14, CCNJL, PRICKLE2, ZKSCAN5, SLC7A1, MEF2B, TNNT3, SNX13, CHST4, TEFM, PSCA, TGFB2, FGFBP1, ANKRD23, COPS7B, CCK, SERPINI1, ELOVL5, PM20D2, CCDC8, RNF17, MPPED1, STARD4, ZNF248, TSPAN18, TMEM41A, RAC3, ZNF7, ZNF845, ZNF169
Column: 41392_2023_1511_MOESM2_ESM.xlsx-E6b_Regulatory_unit_top_genes-Unnamed_2112
Caption: to various clusters using well-established sets of marker genes (Fig. 3c and Supplementary Data **1**)  Supplementary Data 1

Genes (34): TIGD3, COG4, WFS1, ADAP1, INSM1, TIMELESS, ANKRD26, ZNRF3, CCDC93, FIP1L1, ZACN, RCHY1, PDHA1, UBR1, CHMP7, WWC3, USP37, ZDHHC23, ARNT, C1orf210, MARK4, CEACAM7, ZNF197, LMAN2L, LANCL1, KHDC1, ZNF783, BBC3, GIGYF1, POLH, CWF19L1, PACC1, RAB12, NEGR1
Column: 41392_2023_1511_MOESM2_ESM.xlsx-E6b_Regulatory_unit_top_genes-Unnamed_2113
Caption: to various clusters using well-established sets of marker genes (Fig. 3c and Supplementary Data **1**)  Supplementary Data 1

Genes (35): PTH2R, FOXH1, PPP1R1A, HTN1, TUB, KLHL18, SPDYE2B, ALDH4A1, ZNF576, ANXA2R, CNPY4, CD300A, TTC29, TBXAS1, SLC2A9, ERICH2, CPSF4, NOD1, GLCE, FKBP6, NTHL1, KCNJ1, CEP250, METTL24, FGF14, CDC45, DSCAML1, SDC2, C1QTNF9, LKAAEAR1, ADH1A, KHDC1, SLC1A1, PICK1, LIF
Column: 41392_2023_1511_MOESM2_ESM.xlsx-E6b_Regulatory_unit_top_genes-Unnamed_2114
Caption: to various clusters using well-established sets of marker genes (Fig. 3c and Supplementary Data **1**)  Supplementary Data 1

Genes (37): CRABP1, OR3A3, NCR3LG1, MROH9, RNF32, GSDME, TMEM150A, COL5A2, CD163L1, MTTP, KLHL13, PEG10, RIIAD1, SHANK2, LY9, MASTL, ZSCAN9, CRNN, SLC25A38, COL1A1, PIP4P2, MVK, TRIM3, MAP3K10, SLC9C2, STPG1, CRAT, SLC35D4, PDGFA, SERPINB7, MSMO1, FDPS, ZNF649, POLE2, ZNF461, IL26, DERL3
Column: 41392_2023_1511_MOESM2_ESM.xlsx-E6b_Regulatory_unit_top_genes-Unnamed_2115
Caption: to various clusters using well-established sets of marker genes (Fig. 3c and Supplementary Data **1**)  Supplementary Data 1

Genes (39): JPH1, ZNF726, PRDM15, CRTC3, GRHL3, OTUD6B, LRFN3, MCM8, CA3, DCAKD, SMARCAD1, HNRNPU, SBK1, FGD6, OPLAH, RBPMS, XPNPEP1, C17orf67, LIF, MTRF1, H3-5, TIA1, ARFGEF2, DMGDH, ZNF77, CBX4, MIDN, ARHGAP8, MTMR3, TMEM65, RPAP2, SLC29A1, BCAS1, MAP3K1, WRN, HEATR1, SKP2, FBXO31, MTCL2
Column: 41392_2023_1511_MOESM2_ESM.xlsx-E6b_Regulatory_unit_top_genes-Unnamed_2116
Caption: to various clusters using well-established sets of marker genes (Fig. 3c and Supplementary Data **1**)  Supplementary Data 1

Genes (35): DCP1B, SLC10A5, TJAP1, FAM184B, CCDC137, GABARAP, ERO1B, ZC3HAV1, MAP3K21, ADAMTS6, TAF1, WWC3, GNMT, SIRAL2, UTY, SLC19A2, EIF5AL1, C2CD4D, ZNF501, NT5DC2, SLC1A2, AMT, ZFAT, CXCL6, CRABP2, IFNG, PLCL2, PEX3, E2F5, ODAM, PKD1L1, CELF4, CARD8, EIF3B, BORCS6
Column: 41392_2023_1511_MOESM2_ESM.xlsx-E6b_Regulatory_unit_top_genes-Unnamed_2117
Caption: to various clusters using well-established sets of marker genes (Fig. 3c and Supplementary Data **1**)  Supplementary Data 1

Genes (35): HARBI1, ABHD17B, KISS1, PPP6R3, GPD2, MORN4, ERMAP, RAP1GAP, LSM14B, SP140L, ZNF629, RSU1, CNTD1, NCOR2, FBLN5, MS4A2, DBF4B, BCL2L2, ACVR1B, CNTNAP3B, STYK1, COL4A5, ZGLP1, PPP1R3D, ZNF160, TET3, RGMA, ZNF254, VPS41, SLC12A7, ALDH1B1, SNX11, PPP2R2B, ATP6V1E2, TMEM100
Column: 41392_2023_1511_MOESM2_ESM.xlsx-E6b_Regulatory_unit_top_genes-Unnamed_2118
Caption: to various clusters using well-established sets of marker genes (Fig. 3c and Supplementary Data **1**)  Supplementary Data 1

Genes (37): ZNF696, TCEAL2, TIMELESS, VSNL1, RBPJ, COA7, GRID1, THAP8, FGF20, CYP2A13, LMF1, R3HDML, TNFRSF21, C4orf36, ZNF613, AKAP12, BCL7A, ZNF184, PINX1, ZMYM5, SIAE, RARRES2, ECHDC3, ZNF287, ZNF766, PGM1, MLLT1, TRMT10B, MZB1, KRT31, NTRK2, IRAG1, HDAC5, DHX58, HSPB2, FUCA1, ADAMTSL3
Column: 41392_2023_1511_MOESM2_ESM.xlsx-E6b_Regulatory_unit_top_genes-Unnamed_2119
Caption: to various clusters using well-established sets of marker genes (Fig. 3c and Supplementary Data **1**)  Supplementary Data 1

Genes (46): CHRNB1, MUC7, IGIP, FAM220A, ATP2B4, ZNF138, ADARB2, LRCH1, RPAP1, MDC1, RNF183, ASCC1, EFNB1, MFAP2, IL16, DEFB124, LRRC47, PPM1N, CYP4F12, ZNF281, PELI2, SKIDA1, AMHR2, ZNF236, IGFBP3, ST7L, SLC10A5, PTPRT, OGN, CNTNAP3B, ZNF253, ACSS3, ZNF740, CWH43, INTS3, ZFHX4, CAND2, ABTB1, ZSCAN30, TMEM102, SNX11, PENK, AOAH, IPO9, KBTBD7, DAPK3
Column: 41392_2023_1511_MOESM2_ESM.xlsx-E6b_Regulatory_unit_top_genes-Unnamed_2120
Caption: to various clusters using well-established sets of marker genes (Fig. 3c and Supplementary Data **1**)  Supplementary Data 1

Genes (39): B4GALT1, TVP23C, SMIM5, WAS, SND1, RASAL3, MICALL2, VIP, OLFM4, GARIN5A, CYP2W1, MED26, NPTXR, ICOS, PYCR3, IKZF3, NPNT, SLC39A7, NCS1, ARHGAP19, C7orf33, ARHGAP22, TMEM39B, AGAP2, KISS1, RPS17, OSGIN2, PKIA, GINS1, MAEL, THEM4, RFC5, FAXDC2, DLGAP1, CA10, RPP30, BCL11B, CFAP47, CDH20
Column: 41392_2023_1511_MOESM2_ESM.xlsx-E6b_Regulatory_unit_top_genes-Unnamed_2121
Caption: to various clusters using well-established sets of marker genes (Fig. 3c and Supplementary Data **1**)  Supplementary Data 1

Genes (46): IGFBP5, LHX6, UNKL, LGALS3, RAMP1, RDH11, FKBP5, LCORL, RHOJ, INTS14, RANBP17, SFMBT1, DPYD, C19orf25, CPNE6, TPH1, DNASE2, SIGLEC14, SHH, GPR85, PLA2G4C, ITGAM, LFNG, CDCA7L, ZXDB, TARS1, FIG4, LY6G6C, GABRE, EID3, PYGO1, ATG101, ADCYAP1, TBC1D15, SIGLEC9, ADCY2, FGFBP2, CLEC1B, RASIP1, S100A9, XPOT, PDE7A, CEP350, MAOB, SLC35F3, LIMS2
Column: 41392_2023_1511_MOESM2_ESM.xlsx-E6b_Regulatory_unit_top_genes-Unnamed_2122
Caption: to various clusters using well-established sets of marker genes (Fig. 3c and Supplementary Data **1**)  Supplementary Data 1

Genes (48): PSPN, FITM2, SYNM, TNK1, LGMN, PLXDC1, LPAR2, PHYH, VPS33B, AVL9, RSPH14, DNASE2B, SP140L, ERV3-1, CRHBP, NOVA2, SLC41A3, NUDT9, SLC30A9, UNKL, ITGA10, BTBD8, BRPF3, ACVR2A, ZNF333, LMF2, RARRES1, MTRF1, RAP1GAP, RAD51, FAM167B, GXYLT2, FOLR1, TAMM41, GON4L, KANTR, HSPA6, LOXL4, PLA2G4A, NEXN, LSG1, CYB561D2, FIBIN, CLDN18, WIZ, CDH26, RNF41, ZNF672
Column: 41392_2023_1511_MOESM2_ESM.xlsx-E6b_Regulatory_unit_top_genes-Unnamed_2123
Caption: to various clusters using well-established sets of marker genes (Fig. 3c and Supplementary Data **1**)  Supplementary Data 1

Genes (33): SLC35G2, GMNC, SOSTDC1, NPAS2, KLF17, SEC16B, RTTN, ZIC5, MTURN, MYL5, IFNAR2, ANTXR2, MOB3C, KCTD3, ARHGEF6, GPR153, COL6A6, ENOX1, AMPD1, RINT1, CDK3, TRMT61A, SUCLA2, ZBED8L, METTL25, HCFC1, EYS, FAM219A, RBSN, TSPAN5, KRT73, CPNE7, HPDL
Column: 41392_2023_1511_MOESM2_ESM.xlsx-E6b_Regulatory_unit_top_genes-Unnamed_2124
Caption: to various clusters using well-established sets of marker genes (Fig. 3c and Supplementary Data **1**)  Supplementary Data 1

Genes (40): C1QTNF3, GJB2, MCM7, TRPM4, CHEK2, SH2D6, UGGT1, MSH2, P2RY14, ALOX15B, ZNF547, SPICE1, CCNJL, TMEM128, GJB5, ADGRL2, FMOD, MID1IP1, ECD, KIF15, MUC19, RAB33A, ECM2, OSM, NAIP, NAA16, RRM1, TMEM242, MUC5B, TIMELESS, CHEK1, KRT2, RAD51, FRZB, IL19, HAUS1, HES1, GSTCD, GPLD1, RAD54B
Column: 41392_2023_1511_MOESM2_ESM.xlsx-E6b_Regulatory_unit_top_genes-Unnamed_2125
Caption: to various clusters using well-established sets of marker genes (Fig. 3c and Supplementary Data **1**)  Supplementary Data 1

Genes (39): SLC25A28, PLXND1, ZNF573, TMEM255B, ABHD15, CARD10, KCTD13, STMN3, FLYWCH1, ARL14EP, HHATL, SNAP25, TCF7L1, CHST12, IGFBP6, NR4A3, CRACR2A, ATAD2B, KLF7, VASH1, HOXB3, C17orf107, SNTB2, PCDH17, ZCCHC24, AREG, ZBTB46, SLA2, PATZ1, SLC4A7, KLK1, FAM167B, EME2, GPER1, SIPA1L3, ARFRP1, NFYA, ETS1, S100B
Column: 41392_2023_1511_MOESM2_ESM.xlsx-E6b_Regulatory_unit_top_genes-Unnamed_2126
Caption: to various clusters using well-established sets of marker genes (Fig. 3c and Supplementary Data **1**)  Supplementary Data 1

Genes (40): ZNF835, PTPN7, ENTPD5, ZAP70, SLC25A32, CD226, KCNQ3, NMB, SULT1A1, MCM9, TRMT9B, ADGRG5, SECISBP2, EIF2S3, ABI3, HDGFL3, C4orf33, B3GNT6, L3MBTL1, NRP1, ST7L, NAGPA, RAB3B, TNFRSF11A, INTS5, QPRT, MVB12B, TLR6, SUSD3, FSTL5, CDK7, ACO1, MAP3K5, NT5DC2, CSF1, BRF2, NFATC4, ZBED3, ZNF550, TENT5C
Column: 41392_2023_1511_MOESM2_ESM.xlsx-E6b_Regulatory_unit_top_genes-Unnamed_2127
Caption: to various clusters using well-established sets of marker genes (Fig. 3c and Supplementary Data **1**)  Supplementary Data 1

Genes (41): SAMD11, C14orf93, HIRIP3, TMEM52B, KRT16, ZBP1, SLAMF8, PLCB2, RIN1, KLRF1, GDF10, RILPL1, TXNRD3, CLDN22, POU6F1, TEP1, SLC47A1, APOL4, ANKRD2, CALCRL, SLC6A4, CCDC136, SAMD5, MED24, TRMT1, ZDHHC19, CHAC2, TIFA, LGR6, CXCL10, IKBKG, CAPZA1, CA8, STAM2, NXPE3, PGLYRP2, SFTPD, GBP5, CSTF2, RSPO3, ZNF616
Column: 41392_2023_1511_MOESM2_ESM.xlsx-E6b_Regulatory_unit_top_genes-Unnamed_2128
Caption: to various clusters using well-established sets of marker genes (Fig. 3c and Supplementary Data **1**)  Supplementary Data 1

Genes (42): PPP1R36, ITGA4, DPY19L1, SSX2IP, TASL, FXYD2, ZFR2, CFAP47, TNFRSF13B, OTULINL, ZNF302, NEUROD2, CKLF, C16orf89, ACP6, TYMS, MAPRE1, OGFOD3, PKP1, KIF11, PF4V1, PCLAF, TLR1, ETV2, THAP1, CSTF1, ABAT, INSIG2, AMY2B, HES2, OR2C3, S1PR2, IGLL5, GAL3ST4, MZB1, PTGS1, SUPT3H, ALDH6A1, HES1, ACTB, KATNAL1, CLSPN
Column: 41392_2023_1511_MOESM2_ESM.xlsx-E6b_Regulatory_unit_top_genes-Unnamed_2129
Caption: to various clusters using well-established sets of marker genes (Fig. 3c and Supplementary Data **1**)  Supplementary Data 1

Genes (41): ZDHHC8, ATG4D, CHKB, ST6GAL2, EED, ZFYVE27, PPP2R5E, TCEANC, PIGV, DMGDH, EHMT2, RTN4IP1, RNF175, MSX1, PCBP4, TMEM245, PADI2, A1CF, NUP43, SMARCAL1, ZNF181, BIN3, ENOPH1, FER1L6, GLTPD2, NOP9, ABCC9, ABHD18, GSE1, MPPED2, SCN2B, EPOP, ATG4C, ZFP42, SLAIN1, CHEK2, NUP62, STARD8, MFGE8, ACKR3, MS4A6A
Column: 41392_2023_1511_MOESM2_ESM.xlsx-E6b_Regulatory_unit_top_genes-Unnamed_2130
Caption: to various clusters using well-established sets of marker genes (Fig. 3c and Supplementary Data **1**)  Supplementary Data 1

Genes (37): TOX3, SP140, NFATC1, PLAA, PTPRG, SMAD9, FHL3, COL16A1, KICS2, ITGAL, BATF2, MID2, SLC24A1, LPAR5, IL12A, NAV3, CLDN22, PRR3, STXBP5, TACR2, H2AC17, STEAP1, VIPR2, ARX, RFX5, MCM9, BEX5, RAB44, ADM5, SOX9, RASAL2, NPIPA1, TBXA2R, GABRB2, DES, LEMD3, WNK4
Column: 41392_2023_1511_MOESM2_ESM.xlsx-E6b_Regulatory_unit_top_genes-Unnamed_2131
Caption: to various clusters using well-established sets of marker genes (Fig. 3c and Supplementary Data **1**)  Supplementary Data 1

Genes (39): BCHE, ZNF514, SLC2A9, PLCG2, TGM1, IDUA, GIMAP5, CBX6, POC1A, RBM15, MT1F, NMT2, EHD3, ZFY, PDGFRL, ASB9, RASAL3, GLIPR1L2, CLEC4F, SFMBT2, WNT10B, TDRD1, FTCDNL1, SERPINB4, TNNT1, ENPP2, ZNF93, CISH, CLDN15, ZPR1, ENTPD8, FDCSP, MCCC2, AXIN1, STK26, XCL2, HPGDS, B3GALT6, H3-4
Column: 41392_2023_1511_MOESM2_ESM.xlsx-E6b_Regulatory_unit_top_genes-Unnamed_2132
Caption: to various clusters using well-established sets of marker genes (Fig. 3c and Supplementary Data **1**)  Supplementary Data 1

Genes (36): SPICE1, TBCE, KRT8, FMO4, ST3GAL2, DNAJC12, TRIM17, H2BC26, S100Z, KIF2A, COL18A1, TK1, ZFP30, PDZD4, FFAR4, GSAP, SPIRE1, DHFR2, IQCC, SCD5, ZNF45, IGSF22, EDN2, ENPP7, DAG1, PNMA8A, FLT1, SMAD7, DOK6, PHYHIP, IFNLR1, ESPNL, CASQ2, NEK4, PI16, ERCC2
Column: 41392_2023_1511_MOESM2_ESM.xlsx-E6b_Regulatory_unit_top_genes-Unnamed_2133
Caption: to various clusters using well-established sets of marker genes (Fig. 3c and Supplementary Data **1**)  Supplementary Data 1

Genes (39): CA8, MCM10, CCL7, RASD1, RYR1, MYO7B, SRFBP1, TAC3, ABCG2, DOCK4, PLG, FAM149B1, CCDC68, NDUFAF2, SVIL, ZNF367, ZNF850, PPRC1, BTC, TULP2, MTRF1, ANK1, NUBPL, KAZALD1, NFIA, POP1, ABCB7, TMEM234, GCDH, INTS5, NCMAP, UNG, MYH11, CSNK1G3, NEDD9, VMAC, RBL1, PAQR8, SLIT3
Column: 41392_2023_1511_MOESM2_ESM.xlsx-E6b_Regulatory_unit_top_genes-Unnamed_2134
Caption: to various clusters using well-established sets of marker genes (Fig. 3c and Supplementary Data **1**)  Supplementary Data 1

Genes (40): ZNF429, PSTPIP2, TRIM35, ZNF614, PIP4P1, XRCC3, BLTP3B, METTL8, BTN3A2, APH1B, KIN, SH2B3, HMGXB3, FAM209B, SCAPER, RHBDF1, ALX3, UBFD1, GGA2, AMDHD2, CCL4L2, PTRH2, METAP1D, EN1, RDH5, IL1B, ZNF384, CCL3L1, GNPDA1, PPP2R5D, CENPT, SPICE1, STT3A, METTL6, POLR3D, COL9A2, ANKRD16, DIS3, SLC45A4, FBXL12
Column: 41392_2023_1511_MOESM2_ESM.xlsx-E6b_Regulatory_unit_top_genes-Unnamed_2135
Caption: to various clusters using well-established sets of marker genes (Fig. 3c and Supplementary Data **1**)  Supplementary Data 1

Genes (36): DMC1, NKX2-1, GRID1, LGR6, MORN4, HCAR3, PPIL3, DNAJC10, LMF2, NOX1, KLF12, TUBA4A, C4BPB, MXRA5, ZSCAN12, ASTN2, MORC4, HAUS8, NOTCH3, TGDS, DBNDD2, SEC14L4, WDR31, ETV5, MRI1, C19orf73, RUFY4, PAQR7, GINS2, CYP1B1, ZC3H3, ABHD18, PPP1R1A, PTRH1, NEU4, XCL1
Column: 41392_2023_1511_MOESM2_ESM.xlsx-E6b_Regulatory_unit_top_genes-Unnamed_2136
Caption: to various clusters using well-established sets of marker genes (Fig. 3c and Supplementary Data **1**)  Supplementary Data 1

Genes (41): CAMK1, RUNDC3B, CKMT2, PACC1, FCGR2B, HOXD11, CAPN11, POLR1G, ZNG1E, NUDT11, NPFFR1, ZNF569, MIF4GD, PANK1, ZNF804A, CCDC3, TMC7, ZFTA, CALHM6, SIRAL1, NRBF2, ARHGAP22, MAN2B1, FRY, NDE1, LRRC74A, BRCC3, TMEM204, ZNF169, CLEC10A, CABP1, ZNF7, DPYSL5, KLF8, POGLUT1, CCDC91, CLEC4F, CARD8, RASGRP3, FLT4, WAS
Column: 41392_2023_1511_MOESM2_ESM.xlsx-E6b_Regulatory_unit_top_genes-Unnamed_2137
Caption: to various clusters using well-established sets of marker genes (Fig. 3c and Supplementary Data **1**)  Supplementary Data 1

Genes (38): JAZF1, RCN1, ZNF165, DRC11, TTC36, SLC20A2, EFCAB12, ZCCHC3, DAGLB, SHOX, TMEM121, RIIAD1, DNHD1, TRPM6, PARD6G, CBS, TRIM27, CD96, DOCK4, BST1, GNGT2, CACNA1D, HK3, ZNF479, SOX1, KDM5B, PAOX, CASP5, TMEM267, ECRG4, ATP8B2, USP10, LMO3, ZNF19, RIC1, PRH2, TMEM62, FHOD3
Column: 41392_2023_1511_MOESM2_ESM.xlsx-E6b_Regulatory_unit_top_genes-Unnamed_2138
Caption: to various clusters using well-established sets of marker genes (Fig. 3c and Supplementary Data **1**)  Supplementary Data 1

Genes (38): TMEM213, RPUSD4, TTF1, GTSF1, FAM124A, ZNF586, OTUD6B, TADA2B, STIMATE, GABPB1, TSPYL4, GPM6B, PKP1, NPAS1, PLA2G6, FICD, NPW, SERTAD4, PLCB1, STXBP4, PHTF2, FRMD8, PRR14, AP5S1, RNF32, UGT2B4, PGGT1B, INSIG2, FAM151B, FGD3, CLSTN2, ERCC5, RPS6KL1, DCAF5, R3HDM1, SAG, TSACC, BBS1
Column: 41392_2023_1511_MOESM2_ESM.xlsx-E6b_Regulatory_unit_top_genes-Unnamed_2139
Caption: to various clusters using well-established sets of marker genes (Fig. 3c and Supplementary Data **1**)  Supplementary Data 1

Genes (36): TAMALIN, USP51, DACT2, BCKDHB, SAMD12, VSTM4, TGFB2, BCAT1, FLT1, ADHFE1, RBM24, CNNM1, PTPRM, PLCD3, PAK6, APOL3, LMF1, PXMP4, XPO7, NPAS3, CHAD, SOSTDC1, POU6F1, TP53AIP1, XPC, ARSL, GIMAP5, PRSS1, ZNF569, HACD2, PLA2R1, FOXA3, GLYATL2, CCR7, ACBD5, C2orf92
Column: 41392_2023_1511_MOESM2_ESM.xlsx-E6b_Regulatory_unit_top_genes-Unnamed_2140
Caption: to various clusters using well-established sets of marker genes (Fig. 3c and Supplementary Data **1**)  Supplementary Data 1

Genes (39): XCL1, STAT4, YPEL1, PREX1, MTREX, BCL6B, MDC1, MCM3, CCSAP, PAAF1, ASB14, ANKRD29, ADIRF, CADM1, CTSF, ZSCAN5B, ACTG2, ACTR3B, KRT2, HSPA2, POU2AF3, DBF4B, PLA2G2A, FMO2, KIF17, SPINK9, SHROOM2, TOX2, TMEM177, KLHL13, NKX3-1, P2RY12, GIPC3, TRAF1, TMEM234, RASSF4, TRAF2, SULF1, JAZF1
Column: 41392_2023_1511_MOESM2_ESM.xlsx-E6b_Regulatory_unit_top_genes-Unnamed_2141
Caption: to various clusters using well-established sets of marker genes (Fig. 3c and Supplementary Data **1**)  Supplementary Data 1

Genes (41): COL12A1, TMEM100, CMKLR1, GSN, CCNA1, FMO1, EML6, TACR1, MMP19, ITPR2, CFAP184, PLEC, HHIP, PEBP4, SFTPA1, HLX, DNASE1L3, PTPRB, BEST4, GRID1, SFTPD, NAP1L1, SNTA1, GPR156, ADAP2, RAB19, DOC2A, ZC2HC1C, KASH5, LAMA4, ZNF77, HLA-DPB1, RFNG, C4BPA, COL1A2, HLA-DQB2, KRABD3, SARS2, PALD1, GNAS, SIGLEC6
Column: 41392_2023_1511_MOESM2_ESM.xlsx-E6b_Regulatory_unit_top_genes-Unnamed_2142
Caption: to various clusters using well-established sets of marker genes (Fig. 3c and Supplementary Data **1**)  Supplementary Data 1

Genes (41): AFAP1L1, NEXN, RNF41, EFNB2, ECT2, RLIG1, BAG4, CORO2B, CXCL5, ALDH1B1, PIMREG, TAGAP, ACOX2, CLDN15, HOXA5, ODF2, INTS6L, ZSCAN16, LTB, SLC35G2, SETDB1, PACSIN3, GYG2, STAT4, LRRN4CL, POLG, PHTF2, PAOX, PSD4, AGFG2, POU5F1B, ATXN2L, HOXB5, ELN, PPWD1, CCDC71L, MTRFR, EDA, LILRB2, ACACB, COPS7B
Column: 41392_2023_1511_MOESM2_ESM.xlsx-E6b_Regulatory_unit_top_genes-Unnamed_2143
Caption: to various clusters using well-established sets of marker genes (Fig. 3c and Supplementary Data **1**)  Supplementary Data 1

Genes (40): ERG, C11orf65, SEMA4D, UBE2QL1, ABLIM3, LRCOL1, KLF2, IGSF6, LRP2BP, ZNF649, SFMBT1, ZNF516, DHRS4, MIER2, AGBL4, OPRL1, RHOJ, FAM50B, SLC23A1, CLU, IQANK1, NUDT7, SLF2, SAXO4, IFIT1, FBXW10, FAM184A, TUBGCP6, MAGIX, INPP5E, XKRX, SH2D3C, SYNE3, WASF3, DPAGT1, JCAD, SCAF8, CFAP58, CCL3L1, ZNF497
Column: 41392_2023_1511_MOESM2_ESM.xlsx-E6b_Regulatory_unit_top_genes-Unnamed_2144
Caption: to various clusters using well-established sets of marker genes (Fig. 3c and Supplementary Data **1**)  Supplementary Data 1

Genes (40): B3GAT1, ATP13A1, SEC11A, IL17RA, ZNF581, RYR1, ZFTA, EIF3H, MYO1F, PRR22, LASP1NB, RACK1, UTP14A, EEF1A1, ZNF589, AARS2, SORBS2, ELMO1, FRA10AC1, GRIP1, BTK, KDM4A, DNAJB12, ZNF836, SYT8, ZNF621, TAF4, CDKN1A, EEF2, WNT2B, TIMELESS, RBMS2, IGBP1, THAP3, TEX29, CDC73, KREMEN1, CRISPLD2, MESP2, KEL
Column: 41392_2023_1511_MOESM2_ESM.xlsx-E6b_Regulatory_unit_top_genes-Unnamed_2145
Caption: to various clusters using well-established sets of marker genes (Fig. 3c and Supplementary Data **1**)  Supplementary Data 1

Genes (37): GPR180, STAC3, SLC10A7, TUBB2B, KDELR3, RHBDD1, ID4, SEC61G, ROM1, MRI1, CLCN2, CKMT2, PPP1R16B, SPRYD7, NELL2, ZFP64, DAGLB, MPP1, SFMBT2, THEM4, CTU1, PERM1, SLC25A35, TRIM11, ZFHX4, KIAA1958, CLCNKA, PLTP, JAM3, RPRM, PEX11B, CHPF, CLCNKB, LRRC28, SIRPG, PRAC1, TP63
Column: 41392_2023_1511_MOESM2_ESM.xlsx-E6b_Regulatory_unit_top_genes-Unnamed_2146
Caption: to various clusters using well-established sets of marker genes (Fig. 3c and Supplementary Data **1**)  Supplementary Data 1

Genes (38): NOVA1, HINT3, SCUBE1, FAM221B, ZNF853, P2RY14, CORO2B, ZNF124, PRR3, DCLRE1A, ZNF583, SKI, DLX5, CLDN3, ZBTB32, GRPEL2, ALMS1, UBE2QL1, WNK4, HSPA12B, AEBP2, POLR3D, SC5D, ZNF565, SNAP25, SLC36A1, ACTA1, TMEM260, C1orf115, ZXDB, AKAP3, PTDSS2, ZNF235, ANKRD34A, NRSN2, EFNB3, C19orf12, GPR155
Column: 41392_2023_1511_MOESM2_ESM.xlsx-E6b_Regulatory_unit_top_genes-Unnamed_2147
Caption: to various clusters using well-established sets of marker genes (Fig. 3c and Supplementary Data **1**)  Supplementary Data 1

Genes (30): FAM20A, MORN3, RNF32, BOD1L2, FBXL20, PPP1R1A, CCDC85A, ZSCAN1, ENDOD1, KLHL13, FKBP5, MBD4, MAGI2, TSEN34, EGLN1, TFEB, SLC35F2, SYNC, COL24A1, PRRT3, ZNF624, PNPLA1, PROCA1, PPM1J, TP53AIP1, GLMN, AJAP1, RBMXL1, IDNK, ANKRD65
Column: 41392_2023_1511_MOESM2_ESM.xlsx-E6b_Regulatory_unit_top_genes-Unnamed_2148
Caption: to various clusters using well-established sets of marker genes (Fig. 3c and Supplementary Data **1**)  Supplementary Data 1

Genes (40): TOM1, P2RY11, AP2B1, PLSCR4, PLCD1, AKR7A3, BUB1, B3GAT1, MAN1C1, ADGRA2, AKTIP, SIAE, ZNF512B, P3H4, SEMA3E, KRT6B, SYNC, FERMT2, RABGAP1, SNRNP48, EPHX4, ZNF865, CLUH, SEMA4C, CTCF, SORBS2, FAHD2B, TFAP2A, OSBP2, ZDHHC15, MFSD11, ANKRD49, CRYZ, NAALADL2, DLGAP5, ZNF202, GPLD1, ASH2L, REPS2, ASB9
Column: 41392_2023_1511_MOESM2_ESM.xlsx-E6b_Regulatory_unit_top_genes-Unnamed_2149
Caption: to various clusters using well-established sets of marker genes (Fig. 3c and Supplementary Data **1**)  Supplementary Data 1

Genes (37): SLC26A4, CDKL3, DLC1, EML6, OSR2, NUP35, TLR5, SLC16A6, SH2D1B, LTBP1, HSD17B13, PRSS33, RECK, CCDC3, RAB3C, FOXJ1, COX4I2, KIF15, LMO1, PLAT, DHDH, ZNF569, LMOD3, HEPH, B3GALNT1, CXCL5, BAG2, RGS5, TMEM47, TLR8, TOX3, CIRSR, ASB14, EDN3, HMGN2, PRSS1, ZFAND4
Column: 41392_2023_1511_MOESM2_ESM.xlsx-E6b_Regulatory_unit_top_genes-Unnamed_2150
Caption: to various clusters using well-established sets of marker genes (Fig. 3c and Supplementary Data **1**)  Supplementary Data 1

Genes (41): ORC5, SLC22A15, L3MBTL4, ISYNA1, BMF, NREP, FCHSD1, PHYH, SIGLEC5, TACR2, VPREB3, ANKS6, SERPINB7, PRPF3, PARN, TAC3, LEMD2, FDXACB1, SLC16A5, ELMO2, NUP93, APOD, RUBCN, KCNC2, INO80B, FGFBP2, HEMK2, MED15, ZIK1, IGLON5, CLEC4E, TSPAN2, VAC14, LSM14B, CAPN14, RMC1, LRRC17, GPR183, TAPT1, TMEM8B, ZFAT
Column: 41392_2023_1511_MOESM2_ESM.xlsx-E6b_Regulatory_unit_top_genes-Unnamed_2151
Caption: to various clusters using well-established sets of marker genes (Fig. 3c and Supplementary Data **1**)  Supplementary Data 1

Genes (37): SELENOO, WDR36, CRTC1, TAC3, COL9A2, PPARGC1B, BBS4, TMT1A, INTS1, MT3, YJEFN3, ZSCAN16, CDCA7L, VWCE, YRDC, HNF4G, TMEM42, SIKE1, ZNF532, DCAF1, CFAP47, GBE1, ZNF547, SH3BGR, ALOX15B, PROCR, RNF103, PRKCI, SH3BP5L, SP2, RIMKLB, CDK20, TMEM86B, USP37, KATNIP, HPDL, CLCN3
Column: 41392_2023_1511_MOESM2_ESM.xlsx-E6b_Regulatory_unit_top_genes-Unnamed_2152
Caption: to various clusters using well-established sets of marker genes (Fig. 3c and Supplementary Data **1**)  Supplementary Data 1

Genes (41): EYA4, CFAP47, SIX4, ASB14, GRHL3, WDR35, ZNF708, CCDC3, ZNF488, NTF4, RGS13, BTD, SLC16A1, ATAD2, SEMA3G, EMB, ADGRA2, RNLS, MROH6, CLDN9, HESX1, PRR11, CYP4F3, IGFBP6, FOXP2, KLK13, SMOC2, KCTD1, PLCXD1, ZMYM6, FAM184B, TWSG1, PRICKLE2, CYP2J2, TXN, WDR97, PDE10A, FLVCR1, IL17RB, CDR2, LATS2
Column: 41392_2023_1511_MOESM2_ESM.xlsx-E6b_Regulatory_unit_top_genes-Unnamed_2153
Caption: to various clusters using well-established sets of marker genes (Fig. 3c and Supplementary Data **1**)  Supplementary Data 1

Genes (38): ODR4, HEATR6, TAC3, VAPB, NHLRC1, ABHD15, JAM3, MSS51, TAF6L, SLC9C1, ATP6V1G3, FAM110A, MIGA1, GKAP1, FBLL1, ZDHHC14, TMCO2, CPT1C, PGBD2, MDGA1, ADGRA2, FDCSP, EPG5, ZNF880, GID4, SPOUT1, KRT2, HIP1, SIX5, STC1, WDFY2, CARD14, BRICD5, LAMP5, PATZ1, MUC2, SLC39A13, MFAP3
Column: 41392_2023_1511_MOESM2_ESM.xlsx-E6b_Regulatory_unit_top_genes-Unnamed_2154
Caption: to various clusters using well-established sets of marker genes (Fig. 3c and Supplementary Data **1**)  Supplementary Data 1

Genes (45): TTC31, WNT10A, CCR2, UPK3A, CMTM3, FCN1, WDR46, APBB1IP, PAQR6, MMP14, KLHL15, RAB28, POGLUT1, MS4A14, CSF3R, PTGS1, TOP6BL, AASDH, SPICE1, F13A1, IL1R2, VENTX, GINS4, ICOS, RFPL4AL1, PI3, ZNF875, ASGR2, SYDE2, LGR6, MTM1, CD84, ZNF200, CYP51A1, APOBR, HAUS5, CLEC10A, DNHD1, IL34, CD300LB, KAT8, NPY4R, ACTL10, GDNF, GBGT1
Column: 41392_2023_1511_MOESM2_ESM.xlsx-E6b_Regulatory_unit_top_genes-Unnamed_2155
Caption: to various clusters using well-established sets of marker genes (Fig. 3c and Supplementary Data **1**)  Supplementary Data 1

Genes (42): UMAD1, ZNF300, ARMC5, TMEM47, P2RY11, PAX9, SPOCK1, KANK3, EOMES, TTC7B, PNO1, TEDC2, SLAMF6, NREP, GLT1D1, MED6, BTBD9, MSANTD3, TM4SF1, C1QTNF7, ZNF425, KLK1, CTSV, TTI1, GABBR1, CCSER1, TOR1B, LGALS7B, ENPP5, GJC1, BEST3, ABCA6, ACSL6, CFH, TSN, DCPS, SOX4, RANBP17, WDR17, TMEM210, FYN, TNFRSF11B
Column: 41392_2023_1511_MOESM2_ESM.xlsx-E6b_Regulatory_unit_top_genes-Unnamed_2156
Caption: to various clusters using well-established sets of marker genes (Fig. 3c and Supplementary Data **1**)  Supplementary Data 1

Paper: PMC10256976 (part 40 of 42)
